Paper: PMC1919358
Source: Rummagene, which extracts columns of genes from supplementary tables. Genes are given as human symbols even where the study used another organism, and not in the table's order.

Column: 1471-213X-7-66-S1.xls-Seach_KEGG_database_results_2-ABCE1; 1471-213X-7-66-S1.xls-search_KEGG_results_1-ABCE1
Caption: profiles of seven different gestational time points describing the different developmental phases of myogenesis [**1**]  Additional File 1KEGG data and analyses. Shows all data and first analyses of the genes of the microarrays with pathways reported by the KEGG database  Click here for file
Genes (279): ABCC3, ACAT2, ACSL4, ACTA1, ACTL6A, ACTN2, ACTN3, ACYP2, AK1, ALDOA, ALDOB, ALDOC, AMPD1, APOBEC2, ARF1, ART3, ATP1A2, ATP2A1, ATP2A2, ATP2B1, ATP5F1A, ATP5F1B, ATP5MC2, ATP5MG, ATP5PD, ATP5PO, BMP2, BMP4, BTBD1, BZW2, CA3, CALCOCO2, CALM1, CALM2, CAMK2A, CAP2, CAPZA2, CAT, CCNG1, CCT5, CD9, CDK4, CDKN1A, CDON, CKM, COL3A1, COQ2, COX5B, COX6B1, COXFA4, CRYAB, CSGALNACT2, CSNK2B, CSRP3, CTBP2, CTSL, CUL5, CYCS, DARS1, DAXX, DBNDD2, DECR1, DES, DLK1, DLL1, DNAJB9, DSPP, DYNLL1, ECH1, EEF1A1, EIF1, EIF2AK2, EIF4A2, EIF4G2, ENO3, EP300, ERBB2, FANCM, FGF7, FGFR4, FHL1, FRZB, GADD45G, GAPDH, GLO1, GLUL, GNAS, GNB1, GOLGA4, GOT1, GPI, GRIP1, H3-3A, HBP1, HDAC9, HGF, HMGB1, HNF1A, HP, HSPB3, HSPB8, HSPE1, ID3, ID4, IFRD1, IGF1R, IMPA2, ITGAV, KAT2B, KCNMA1, KIAA0232, KIAA1143, KLF9, KLHL41, KPNA4, LDB3, LDHA, LHX1, LMOD2, LRRC41, MAGED1, MAP2K3, MAP2K5, MAPK8, MBNL1, MCL1, MDFI, MDH1, MEST, MGP, MGST3, MIA2, MVK, MYBPC1, MYH1, MYH4, MYH7, MYL1, MYL11, MYL2, MYOM2, MYOT, MYOZ1, NCOA3, NCOR2, NDUFA1, NDUFA6, NDUFB5, NDUFS1, NDUFV2, NEB, NEDD1, NFATC1, NFU1, NIBAN1, NIPSNAP2, NRP1, NUDT4, PAIP1, PCBP2, PCK2, PDHA1, PDX1, PEX19, PFKFB3, PFKM, PGAM2, PGK1, PGM1, PIGA, PKIA, PKM, PLIN2, PLPP1, POPDC1, PPIA, PPM1B, PPP1CC, PPP1R12A, PPP1R1A, PRMT5, PRUNE1, PSMA4, PSMB4, PSMB5, PTP4A2, PTPN21, PURA, PYGM, QKI, RAB10, RAC1, RAC2, RAF1, RAP1A, RBPJ, REV3L, RNF14, RPL10A, RPL14, RPL30, RPL32, RPL35, RPL4, RPL5, RPLP1, RPS26, RPS28, RPS3, RPSA, RSU1, RTN4, RUNX2, RYR1, SDHA, SDHB, SDHC, SEC24A, SEPTIN4, SLC25A3, SLC35A3, SLN, SMARCE1, SNRNP27, SP3, SPTBN1, SQLE, SRF, ST13, STAT5B, STMN1, STOM, STRADB, SUCLA2, SYCP3, TCF3, TCF4, TEF, TERF2, TET2, TFG, TMSB4X, TNNC2, TNNI2, TNNT1, TNNT3, TP53BP1, TPM1, TPM2, TPM4, TPT1, TRDN, TRIO, TRIP11, TRMT112, TSC22D3, TTN, UBA52, UBC, UCP2, UCP3, UGP2, UQCR10, UQCRFS1, USO1, USP9Y, VAPA, VDAC2, VDAC3, VDR, WNT1, WNT3, WT1, YBX3, YWHAB, YY1, ZBTB18, ZFAND5, ZNF7

Column: 1471-213X-7-66-S1.xls-Merge_search_1_and_2-ABCE1
Genes (292): ABCC3, ABCE1, ACAT2, ACSL4, ACTA1, ACTB, ACTL6A, ACTN2, ACTN3, ACYP2, AK1, ALDOA, ALDOB, ALDOC, AMPD1, APOBEC2, ARF1, ART3, ATP1A2, ATP2A1, ATP2A2, ATP2B1, ATP5F1A, ATP5F1B, ATP5MC2, ATP5MG, ATP5PD, ATP5PF, ATP5PO, BMP2, BMP4, BTBD1, BTF3, BZW2, CA3, CALCOCO2, CALM1, CALM2, CAMK2A, CAP2, CAPZA2, CAT, CCNG1, CCT5, CD9, CDK4, CDKN1A, CDKN1B, CDON, CKB, CKM, COL3A1, COQ2, COX5B, COX6B1, COXFA4, CRYAB, CSGALNACT2, CSNK2B, CSRP3, CTBP2, CTSL, CUL5, CYCS, DARS1, DAXX, DBNDD2, DECR1, DES, DLK1, DLL1, DNAJB9, DSPP, DYNLL1, ECH1, EEF1A1, EIF1, EIF2AK2, EIF4A2, EIF4G2, ENO3, EP300, EPOR, ERBB2, FANCM, FGF7, FGFR4, FHL1, FRZB, GADD45B, GADD45G, GAPDH, GLO1, GLUL, GNAS, GNB1, GOLGA4, GOT1, GPI, GRIP1, H3-3A, HBP1, HDAC9, HGF, HMGB1, HNF1A, HP, HSPB3, HSPB8, HSPE1, ID3, ID4, IFRD1, IGF1R, IMPA2, ITGAV, KAT2B, KCNMA1, KIAA0232, KIAA1143, KLF9, KLHL41, KPNA4, LAMA4, LDB3, LDHA, LHX1, LMOD2, LRRC41, MAGED1, MAP2K3, MAP2K5, MAPK8, MBNL1, MCL1, MDFI, MDH1, MEST, MGP, MGST3, MIA2, MVK, MYBPC1, MYH1, MYH4, MYH7, MYL1, MYL11, MYL2, MYOM2, MYOT, MYOZ1, NCOA3, NCOR2, NDUFA1, NDUFA6, NDUFB5, NDUFS1, NDUFV2, NEB, NEDD1, NFATC1, NFU1, NIBAN1, NIPSNAP2, NRP1, NUDT4, PAIP1, PCBP2, PCK2, PDGFRA, PDHA1, PDX1, PEX19, PFKFB3, PFKM, PGAM2, PGK1, PGM1, PIGA, PKIA, PKM, PLIN2, PLPP1, POPDC1, PPIA, PPM1B, PPP1CC, PPP1R12A, PPP1R1A, PRMT5, PRUNE1, PSMA4, PSMB4, PSMB5, PTP4A2, PTPN21, PURA, PYGM, QKI, RAB10, RAC1, RAC2, RAF1, RAP1A, RARA, RB1, RBPJ, REV3L, RNF14, RPL10A, RPL14, RPL30, RPL32, RPL35, RPL4, RPL5, RPLP1, RPS26, RPS28, RPS3, RPSA, RSU1, RTN4, RUNX2, RYR1, SDHA, SDHB, SDHC, SEC24A, SEPTIN4, SLC25A3, SLC35A3, SLN, SMARCE1, SNRNP27, SP3, SPTBN1, SQLE, SRF, ST13, STAT5B, STMN1, STOM, STRADB, SUCLA2, SYCP3, TCF3, TCF4, TEF, TERF2, TET2, TFG, TMSB4X, TNF, TNNC2, TNNI2, TNNT1, TNNT3, TP53BP1, TPM1, TPM2, TPM4, TPT1, TRDN, TRIO, TRIP11, TRMT112, TSC22D3, TTN, UBA52, UBC, UCP2, UCP3, UGP2, UQCR10, UQCRFS1, USO1, USP9Y, VAPA, VDAC2, VDAC3, VDR, WNT1, WNT3, WT1, YBX3, YWHAB, YY1, ZBTB18, ZFAND5, ZNF7

Column: 1471-213X-7-66-S1.xls-Gene-Pathway_combinations-Gene; 1471-213X-7-66-S1.xls-select_pathways_info-Gene_name_microarray; 1471-213X-7-66-S1.xls-profiles_genes_selected_pathway-Gene_see_Merge_and_select; 1471-213X-7-66-S1.xls-Data_-_pathways_per_gene-Gene
Genes (151): ACAT2, ACSL4, ACTB, ACTN2, ACTN3, ACYP2, AK1, ALDOA, ALDOB, ALDOC, AMPD1, APOBEC2, ARF1, ATP2A1, ATP2A2, ATP2B1, ATP5F1A, ATP5F1B, ATP5MC2, ATP5PD, ATP5PF, ATP5PO, BMP2, BMP4, CA3, CALM1, CALM2, CAMK2A, CD9, CDK4, CDKN1B, CDON, CKB, CKM, COL3A1, COQ2, COX5B, COXFA4, CSNK2B, CTBP2, CYCS, DARS1, DAXX, DES, DLK1, DSPP, ECH1, ENO3, EP300, EPOR, ERBB2, FGF7, FGFR4, GADD45B, GADD45G, GAPDH, GLO1, GLUL, GOT1, HGF, HMGB1, ID3, ID4, IMPA2, ITGAV, KAT2B, LAMA4, LDHA, MAPK8, MCL1, MDH1, MGP, MGST3, MVK, MYH1, MYL1, NDUFA1, NDUFA6, NDUFB5, NDUFS1, NDUFV2, NFATC1, NRP1, PCK2, PDGFRA, PDHA1, PDX1, PFKFB3, PFKM, PGAM2, PGK1, PGM1, PIGA, PKM, PLPP1, PPM1B, PPP1CC, PPP1R12A, PRMT5, PSMA4, PSMB4, PSMB5, PYGM, RAC1, RAC2, RAF1, RAP1A, RBPJ, REV3L, RPL10A, RPL14, RPL30, RPL32, RPL35, RPL4, RPL5, RPLP1, RPS26, RPS28, RPS3, RPSA, RYR1, SLN, SNRNP27, SQLE, SRF, STAT5B, STMN1, STRADB, SUCLA2, TCF3, TEF, TFG, TMSB4X, TNNC2, TRIO, TTN, UBA52, UBC, UGP2, UQCR10, UQCRFS1, USO1, VAPA, VDAC2, VDAC3, VDR, WNT1, WNT3, YBX3, YWHAB

Column: 1471-213X-7-66-S1.xls-gene-pathway_data-gene
Genes (118): ACAT2, ACSL4, ACTB, ACTN2, ACTN3, ACYP2, ALDOA, ALDOB, ALDOC, ATP1A2, ATP2A1, ATP2A2, ATP2B1, ATP5F1A, ATP5F1B, ATP5MC2, ATP5PD, ATP5PF, ATP5PO, BMP2, CALM1, CALM2, CAMK2A, CDK4, CDKN1B, CEBPZ, COL3A1, COX5B, COX6B1, COXFA4, CSNK2B, CTBP2, CYCS, DAXX, DES, DLK1, DLL1, DSPP, ECH1, ENO3, EP300, FGF7, FGFR4, GADD45B, GADD45G, GAPDH, HMGB1, ID2, ID3, ID4, ITGAV, KAT2B, LAMA4, LDHA, MAPK8, MCL1, MGST3, MVK, MYH1, MYH4, MYH7, NDUFA1, NDUFA6, NDUFB5, NDUFS1, NDUFV2, NFATC1, PDGFRA, PDHA1, PDX1, PFKM, PGAM2, PGK1, PGM1, PKM, PLPP1, PPM1B, PPP1CC, PPP1R12A, PSMA4, PSMB4, PSMB5, RAC1, RAC2, RAF1, RAP1A, RBPJ, RPL10A, RPL14, RPL30, RPL32, RPL35, RPL4, RPL5, RPLP1, RPS26, RPS28, RPS3, RPSA, RYR1, SLN, SNRNP27, SQLE, SRF, STAT5B, STMN1, TCF3, TNNC2, TTN, UBA52, UQCR10, UQCRFS1, VDAC2, VDAC3, VDR, WNT1, WNT3, YWHAB

Column: 1471-213X-7-66-S1.xls-profiles_genes_selected_pathway-Gene
Genes (83): ACYP2, ALDOA, ALDOB, ALDOC, ATP2A1, ATP2A2, ATP2B1, ATP5F1A, ATP5F1B, ATP5MC2, ATP5PD, ATP5PF, ATP5PO, CALM1, CALM2, CAMK2A, COX5B, COXFA4, CSNK2B, CTBP2, CYCS, DAXX, ENO3, EP300, FGF7, FGFR4, GADD45B, GADD45G, GAPDH, KAT2B, LDHA, MAPK8, MCL1, MYH1, NDUFA1, NDUFA6, NDUFB5, NDUFS1, NDUFV2, NFATC1, PDGFRA, PDHA1, PDX1, PFKM, PGAM2, PGK1, PGM1, PKM, PPM1B, PSMA4, PSMB4, PSMB5, RAC1, RAC2, RAF1, RAP1A, RBPJ, RPL10A, RPL14, RPL30, RPL32, RPL35, RPL4, RPL5, RPLP1, RPS26, RPS28, RPS3, RPSA, RYR1, SLN, SRF, STMN1, TCF3, TNNC2, TTN, UBA52, UQCR10, UQCRFS1, VDAC2, VDAC3, WNT1, WNT3

Column: 1471-213X-7-66-S1.xls-profiles_genes_selected_pathway-Gene_1
Genes (31): ACAT2, ACSL4, ACTB, ACTN2, ACTN3, BMP2, BMP4, CDK4, CDKN1B, COL3A1, CYCS, DES, DSPP, ECH1, HMGB1, ID3, ID4, ITGAV, KAT2B, LAMA4, MGST3, MVK, PKM, PLPP1, PPP1CC, PPP1R12A, SNRNP27, SQLE, STAT5B, VDR, YWHAB

Column: 1471-213X-7-66-S1.xls-profiles_genes_selected_pathway-Pathways_analyse
Genes (117): ACAT2, ACSL4, ACTB, ACTN2, ACTN3, ACYP2, ALDOA, ALDOB, ALDOC, ATP1A2, ATP2A1, ATP2A2, ATP2B1, ATP5F1A, ATP5F1B, ATP5MC2, ATP5PD, ATP5PF, ATP5PO, BMP2, CALM1, CALM2, CAMK2A, CDK4, CDKN1B, COL3A1, COX5B, COX6B1, COXFA4, CSNK2B, CTBP2, CYCS, DAXX, DES, DLK1, DLL1, DSPP, ECH1, ENO3, EP300, FGF7, FGFR4, GADD45B, GADD45G, GAPDH, HMGB1, ID2, ID3, ID4, ITGAV, KAT2B, LAMA4, LDHA, MAPK8, MCL1, MGST3, MVK, MYH1, MYH4, MYH7, NDUFA1, NDUFA6, NDUFB5, NDUFS1, NDUFV2, NFATC1, PDGFRA, PDHA1, PDX1, PFKM, PGAM2, PGK1, PGM1, PKM, PLPP1, PPM1B, PPP1CC, PPP1R12A, PSMA4, PSMB4, PSMB5, RAC1, RAC2, RAF1, RAP1A, RBPJ, RPL10A, RPL14, RPL30, RPL32, RPL35, RPL4, RPL5, RPLP1, RPS26, RPS28, RPS3, RPSA, RYR1, SLN, SNRNP27, SQLE, SRF, STAT5B, STMN1, TCF3, TNNC2, TTN, UBA52, UQCR10, UQCRFS1, VDAC2, VDAC3, VDR, WNT1, WNT3, YWHAB

Column: 1471-213X-7-66-S1.xls-profiles_genes_selected_pathway-Gene_see_Merge_and_select_1
Genes (111): ACAT2, ACSL4, ACTB, ACTN2, ACTN3, ACYP2, ALDOA, ALDOB, ALDOC, ATP2A1, ATP2A2, ATP2B1, ATP5F1A, ATP5F1B, ATP5MC2, ATP5PD, ATP5PF, ATP5PO, BMP2, BMP4, CALM1, CALM2, CAMK2A, CDK4, CDKN1B, COL3A1, COX5B, COXFA4, CSNK2B, CTBP2, CYCS, DAXX, DES, DSPP, ECH1, ENO3, EP300, FGF7, FGFR4, GADD45B, GADD45G, GAPDH, HMGB1, ID3, ID4, ITGAV, KAT2B, LAMA4, LDHA, MAPK8, MCL1, MGST3, MVK, MYH1, NDUFA1, NDUFA6, NDUFB5, NDUFS1, NDUFV2, NFATC1, PDGFRA, PDHA1, PDX1, PFKM, PGAM2, PGK1, PGM1, PKM, PLPP1, PPM1B, PPP1CC, PPP1R12A, PSMA4, PSMB4, PSMB5, RAC1, RAC2, RAF1, RAP1A, RBPJ, RPL10A, RPL14, RPL30, RPL32, RPL35, RPL4, RPL5, RPLP1, RPS26, RPS28, RPS3, RPSA, RYR1, SLN, SNRNP27, SQLE, SRF, STAT5B, STMN1, TCF3, TNNC2, TTN, UBA52, UQCR10, UQCRFS1, VDAC2, VDAC3, VDR, WNT1, WNT3, YWHAB
